Paper: PMC11310043
Source: Rummagene, which extracts columns of genes from supplementary tables. Genes are given as human symbols even where the study used another organism, and not in the table's order.

Column: fmed-11-1417920.nxml-Table_3-Genes
Genes (7): COL1A1, COL3A1, FGF2, IL10, MMP1, MMP9, TNF

Column: fmed-11-1417920.nxml-Table_6-Gene
Genes (10): COL1A1, COL3A1, FGF2, IL10, IL1B, MMP1, MMP9, TGFB1, TNF, VEGFA
